Paper: PMC4051013
Gene lists read by software from the paper's tables and supplementary files (Rummagene). Names were converted to human gene symbols, whatever the organism studied; row order is not kept.

Column: e-70-0o740.pdf-1-Unnamed_0
Genes (9): C12orf57, C2, C3, C4A, C5, C6, C7, C9, PSMD1
